Paper: PMC12337300
Source: Rummagene, which extracts columns of genes from supplementary tables. Genes are given as human symbols even where the study used another organism, and not in the table's order.

Column: pnas.2505789122.sapp.pdf-7-Gene
Genes (5): ARG1 CCL18 CD86 GAPDH MRC1
